Paper: PMC13708723
Source: Rummagene, which extracts columns of genes from supplementary tables. Genes are given as human symbols even where the study used another organism, and not in the table's order.

Column: v1.xml-Table_10-No
Genes (8): ATP5PF F10 F2 F3 F5 F7 F8 F9
